Paper: PMC12722215
Source: Rummagene, which extracts columns of genes from supplementary tables. Genes are given as human symbols even where the study used another organism, and not in the table's order.

Column: 41540_2025_Article_623.nxml-Table_2-Gene
Genes (6): API5, DPH3, HPR, NOTCH1, SMARCAL1, TP53INP1
